Paper: PMC10244590
Gene lists read by software from the paper's tables and supplementary files (Rummagene). Names were converted to human gene symbols, whatever the organism studied; row order is not kept.

Column: VJGB-27-2334.pdf-5-TERT
Genes (12): NAF1, TYMS, TERF1, MPHOSPH6, DCAF4, RTEL1, RFWD3, PARP1, POT1, CTC1, ATM, TERF2
